Paper: PMC4082865
Gene lists read by software from the paper's tables and supplementary files (Rummagene). Names were converted to human gene symbols, whatever the organism studied; row order is not kept.

Column: CMMM2014-891761.nxml--Selected_TFs
Caption: TFs with 34 TGs without overlap and 71 interactions were provided for NCA model. **Table 1**  Selected TFs and the target genesZNF207BUB3PTBP1ZBTB20COPAE2F4POLR2ESTIP1ANAPC5RNF38
Genes (10): ZBTB20, COPA, E2F4, PTBP1, STIP1, ZNF207, ANAPC5, RNF38, BUB3, POLR2E
